Gene lists read by software from the paper's tables and supplementary files (Rummagene). Names were converted to human gene symbols, whatever the organism studied; row order is not kept.

Genes (14): SLC6A4, SRF, PKIB, CACNA1C, HTR3E, TRPV1, MYOCD, RGS2, IL1A, CGN, GLUL, HTR4, ELK1, PRDX1
Column: 10620_2022_Article_7516.nxml--miRNA_regulation
Caption: In another study, scientists detected that miR-23a and miR-**1**  Clinical implications of miRNAs within the pathophysiology of the different subtypes of IBSDownregulatedCGNZO-1 and CLDN1GLULAQP1, AQP3, and AQP8NKRF and CLDN1RGS2–UpregulatedTRPV1CNR1 and SERTPKIBCACNA1CIL1APRDX1SRFMYOCDELK1Pdk1SERTHTR4HTR3E

Paper: PMC9066399
